Gene lists read by software from the paper's tables and supplementary files (Rummagene). Names were converted to human gene symbols, whatever the organism studied; row order is not kept.

Genes (52): ATF2, BACH1, CLOCK, CTCF, CTCFL, DMRT1, E2F1, E2F3, E2F4, E2F6, E2F7, EBF1, EGR2, ESRRB, FOXP1, GATA1, GATA3, GRHL2, HNF4A, IRF1, IRF2, KLF1, KLF10, KLF3, KLF4, KLF9, MAFK, MEF2C, NF1, NFE2, NR1H4, NR2C2, NR4A1, NR5A2, PAX5, PAX8, POU3F3, RFX5, SF1, SNAI2, SP1, STAT6, TCF3, TCF4, TEAD2, TP53, TP73, USF2, ZIC3, ZNF382, ZNF41, ZNF415
Column: 41467_2020_19702_MOESM18_ESM.xlsx-Fig_2c-Fig_2c

Genes (61): ATF1, ATF4, ATF7, BACH1, BACH2, CDX2, CDX4, CEBPA, CTCF, CTCFL, DDIT3, E2F1, E2F3, E2F4, E2F6, EGR1, EGR2, FOXA1, FOXA2, FOXF1, FOXH1, FOXK1, FOXL2, FOXM1, FOXO3, GATA6, GSC, HLF, HOXB13, HOXD13, IRF1, IRF2, IRF3, IRF4, IRF8, KLF10, KLF3, KLF4, KLF9, LHX1, LHX2, MAFB, MAFF, MEF2A, MEF2B, MEF2C, NFE2, NKRF, NRF1, PDX1, PHOX2A, PRDM1, PROP1, SIX2, SP1, STAT1, STAT4, STAT6, TBX21, ZIC3, ZNF519
Column: 41467_2020_19702_MOESM18_ESM.xlsx-Fig_4i-Fig_4i

Genes (5): CALCA, CD4, CD8A, DCX, PECAM1
Column: 41467_2020_19702_MOESM18_ESM.xlsx-Supplementary_Fig_5b-Supplementary_Fig_5b; 41467_2020_19702_MOESM12_ESM.xlsx-Sheet2-GWAS_enrichment_score_of_SSc_associated_SNP_at_different_level_of_statistical_significance_in_DC
Caption: disease were enriched in T cell-specific chromatin accessible sites (Supplementary Fig. 5a, Supplementary Data **8**)  Supplementary Data 8

Genes (1784): A4GNT, ABAT, ABCA1, ABCB11, ABCB4, ABCC1, ABCC4, ABCG2, ABHD12, ABHD6, ABI1, ABLIM1, ABR, ABRAXAS2, ABTB3, ACKR4, ACO2, ACOT11, ACOXL, ACP3, ACSL3, ACSL5, ACSM6, ACTB, ACTR3, ACVR1, ACVR2A, ACVRL1, ADA, ADA2, ADAM10, ADAM19, ADAM28, ADAM32, ADAM8, ADAMDEC1, ADAMTS14, ADAP1, ADCY7, ADGRE3, ADGRF1, ADGRG5, ADGRG7, ADIPOR1, ADORA2A, ADRA1B, ADRB2, ADTRP, AFDN, AFF3, AFMID, AGBL3, AGK, AGPAT3, AGR3, AGRP, AGTPBP1, AHCYL1, AHCYL2, AHNAK, AHRR, AKAP10, AKAP13, AKAP7, AKR1B1, ALAS1, ALCAM, ALDH3B1, ALG10B, ALKBH3, ALOX5, ALOX5AP, ALPK1, AMPD3, AMZ2, ANAPC10, ANK3, ANKDD1A, ANKRD28, ANKRD33B, ANKRD55, ANKRD6, ANKRD61, ANKRD66, ANO4, ANO6, ANTXR2, ANXA1, ANXA2, ANXA5, ANXA6, AOAH, AP1S3, AP3M2, AP4S1, APBA1, APBB1, APP, AR, ARHGAP12, ARHGAP22, ARHGAP24, ARHGAP25, ARHGAP26, ARHGDIB, ARHGEF2, ARHGEF28, ARHGEF7, ARID1B, ARID3A, ARK2N, ARL15, ARL4C, ARL6IP5, ARL8B, ARMC2, ARMCX6, ARNT2, ARRDC1, ARSG, ART3, ASAH1, ASAH2, ASAP1, ASAP2, ASB1, ASB11, ASGR2, ASPHD2, ASPRV1, ATF3, ATF7IP, ATG10, ATG16L1, ATG16L2, ATG7, ATL2, ATOX1, ATP10D, ATP13A3, ATP2A2, ATP2C1, ATP6V1C1, ATP6V1G1, ATP6V1G3, ATP8B4, ATXN1, ATXN7L1, AUTS2, AVPI1, AZIN1, B3GALNT1, B3GNT2, B3GNT6, B4GALT6, BACH2, BAIAP2, BASP1, BATF, BATF3, BCAR3, BCAT1, BCL11A, BCL2, BCL2A1, BCL2L11, BCL2L13, BCL2L14, BCL6, BCR, BEGAIN, BET1, BICD1, BIN1, BIN2, BLNK, BLOC1S6, BMAL1, BMAL2, BMF, BMP10, BMP6, BNIP3L, BNIP5, BOC, BORA, BRMS1L, BTBD19, BTBD3, BTD, BZW1, C10orf105, C10orf71, C10orf95, C11orf58, C11orf86, C11orf87, C1QTNF7, C1orf115, C4orf51, C5, C5orf15, C6orf62, C7orf33, C7orf57, C9orf72, CACNA2D2, CACNB4, CALCRL, CALHM6, CALM1, CAMK1D, CAMK2G, CAMKMT, CAMSAP1, CAPG, CAPN2, CAPZA2, CAPZA3, CAPZB, CARD16, CARD18, CARMIL1, CARS2, CASP1, CASP7, CASR, CASTOR1, CBL, CBX4, CBX6, CCDC102B, CCDC12, CCDC13, CCDC148, CCDC170, CCDC30, CCDC57, CCDC71L, CCDC74B, CCDC9B, CCL22, CCL3, CCL5, CCNA1, CCND2, CCNI, CCNJL, CCR6, CCR7, CCSER1, CD101, CD180, CD2, CD200, CD200R1L, CD226, CD244, CD274, CD28, CD300H, CD36, CD38, CD44, CD5, CD55, CD58, CD59, CD74, CD80, CD82, CD83, CD86, CD8A, CD9, CD93, CDC42EP1, CDC42EP3, CDC42EP4, CDC42SE1, CDC42SE2, CDH1, CDH23, CDK14, CDK15, CDK5R1, CDK6, CDKAL1, CDKN2B, CDR2, CDS1, CDYL2, CEBPD, CELF1, CELF2, CEMIP2, CENPS-CORT, CEP135, CEP152, CEP43, CEP68, CERS6, CETP, CFAP95, CFLAR, CFP, CHD9, CHDH, CHML, CHN2, CHRAC1, CHRNA1, CHST15, CHST2, CHST4, CHST7, CIMAP2, CIROZ, CKAP2L, CLCA2, CLCF1, CLDN1, CLDN10, CLDN23, CLDN24, CLEC2L, CLEC3B, CLIC2, CLIC5, CLINT1, CLK1, CLMN, CLNK, CLVS1, CMIP, CMKLR1, CMTM7, CNIH3, CNKSR3, CNNM4, COL15A1, COL8A1, COLEC12, COLGALT2, COMMD6, COPG1, CORO1C, CORO6, COX4I1, CP, CPM, CPO, CPQ, CPXM1, CREB5, CREM, CRIM1, CRISPLD1, CRISPLD2, CRTAM, CRY2, CRYBG1, CSF1R, CSF2, CSGALNACT2, CSMD3, CST7, CSTB, CTLA4, CTNNB1, CTNNBIP1, CTR9, CTSB, CTSC, CTSE, CTSZ, CUEDC1, CUX1, CWC27, CX3CL1, CX3CR1, CXCL10, CXCL13, CXCL8, CXCR3, CXCR4, CXXC5, CYB5A, CYBB, CYCS, CYFIP2, CYP7B1, CYREN, CYRIA, CYRIB, CYSLTR2, CYTH1, CYTH4, CYTIP, CYYR1, DAB1, DAGLB, DAOA, DAP, DAPK2, DAZL, DBNL, DCLK3, DCP2, DCSTAMP, DCTD, DCUN1D4, DDIT4, DDO, DDX10, DDX11, DDX39A, DDX6, DDX60L, DEGS1, DEK, DENND3, DENND5A, DEPP1, DERL1, DGKG, DHRS12, DICER1, DIP2B, DIPK1A, DIXDC1, DNAH7, DNAH8, DNAI2, DNAJB6, DNAJC12, DNAJC5B, DNAJC6, DNASE1L3, DNMT3A, DOCK10, DOCK2, DOCK4, DOCK5, DOCK8, DOK2, DOLPP1, DOT1L, DPP4, DPYSL2, DPYSL3, DRAM1, DRD5, DRGX, DSC1, DSE, DSN1, DST, DTNBP1, DTWD1, DTX1, DUSP1, DUSP10, DUSP12, DUSP22, DUSP4, DUSP5, DUSP6, DYNC1LI1, E2F3, E2F5, EBF2, ECE1, EDEM1, EDEM3, EEA1, EEPD1, EFHB, EFHD1, EFHD2, EFNA5, EGF, EGLN3, EGR3, EHBP1L1, EHD2, EHD3, EIF1B, EIF3E, ELAC1, ELF2, ELK3, ELL, ELMO1, EMC2, EMC3, EMILIN2, EML4, EMP2, ENG, ENOSF1, ENPP5, ENPP6, ENTPD1, EOMES, EPB41L3, EPC2, EPHA2, EPHB1, EPHB4, EPHX1, EPM2AIP1, EPS15, EPS15L1, EPS8L3, EPSTI1, ERAP2, ERCC6, EREG, ERGIC1, ESYT2, ESYT3, ETS1, ETV3, ETV3L, ETV5, ETV6, EVL, EXOC6, EXT1, EXTL3, EYA4, EZH2, F11R, F5, FABP5, FABP6, FAM107B, FAM110A, FAM117B, FAM133B, FAM13A, FAM170B, FAM174A, FAM178B, FAM181B, FAM184A, FAM241A, FAM25A, FAM3C, FAM53B, FAM76B, FAM9C, FAR2, FASLG, FAT2, FBP1, FBXO25, FBXO34, FCN1, FCRL5, FECH, FERD3L, FFAR4, FGD2, FGF18, FGF21, FGGY, FGR, FHAD1, FHIP2A, FHIT, FHOD1, FIGNL1, FILIP1L, FKBP15, FKBP5, FLNB, FMN1, FMNL2, FMNL3, FNDC3B, FNIP2, FOSL2, FOXD4, FOXE3, FOXN3, FOXO1, FOXO3, FOXP1, FREY1, FRMD4A, FRMD4B, FRY, FSBP, FSCN1, FTH1, FTHL17, FURIN, FUT7, FYCO1, FYN, G3BP2, GAB2, GADD45A, GALNT1, GALNT2, GALNT4, GALNTL5, GARIN4, GAS2L1, GAS2L3, GAS7, GATB, GBP6, GCNT1, GCNT2, GCSAM, GGTLC2, GINS4, GJA3, GLG1, GLRX, GLS, GLTP, GM2A, GNA12, GNAI2, GNAQ, GNG2, GNG4, GNPDA1, GOLGA5, GPA33, GPAM, GPAT3, GPATCH11, GPATCH2L, GPBAR1, GPD2, GPNMB, GPR107, GPR132, GPR137B, GPR143, GPR146, GPR160, GPR161, GPR171, GPR18, GPR183, GPR31, GPR55, GPR88, GPRIN3, GRAMD2B, GRAMD4, GRHL1, GRHPR, GRIK4, GRN, GRXCR2, GSDMB, GSDME, GSE1, GSTA4, GSTO1, GTF2A1, GUCY1A2, GUSB, GYPC, H1-10, H3-5, H6PD, HABP2, HACD2, HAPSTR1, HAVCR2, HBP1, HBS1L, HCK, HCRTR1, HCRTR2, HDAC9, HEATR3, HEBP1, HECA, HECTD1, HECW1, HEXB, HHLA2, HIPK1, HIPK2, HIPK3, HIVEP2, HIVEP3, HK2, HLA-DOA, HLA-DRA, HM13, HMBOX1, HMX3, HNRNPA3, HNRNPLL, HOMER2, HOOK3, HPGD, HPS3, HRK, HS3ST1, HS6ST1, HSPB3, HSPBAP1, HTR7, HUS1, HUWE1, ICAM2, ICOS, ID3, IDH2, IDO2, IER5, IFFO2, IFI30, IFIT2, IFNAR2, IFNGR1, IFNGR2, IFNK, IGF1, IGIP, IGLL5, IGSF8, IKBKB, IKZF1, IKZF2, IL10, IL10RA, IL15, IL16, IL1B, IL1R1, IL1RAP, IL1RN, IL20RA, IL21R, IL27, IL31RA, IL40, IL4I1, IL6R, IL7, IL7R, ILDR1, INHBA, INO80C, INPP4A, INPP5A, INPP5B, INPP5D, INPP5F, INSIG1, INSM1, INSYN2B, IPCEF1, IQGAP2, IQSEC1, IQSEC2, IRAK2, IRF2, IRF5, ISG20, ITGA2, ITGA5, ITGAE, ITGAM, ITGB6, ITPKB, ITPRIP, ITSN2, IWS1, JADE2, JAK1, JAK2, KALRN, KANK4, KANSL1, KAT2B, KBTBD8, KCMF1, KCNA10, KCNA2, KCNC3, KCNE2, KCNIP1, KCNJ11, KCNK13, KCNMB1, KCNQ1, KCNQ4, KCTD12, KCTD18, KCTD19, KCTD6, KDM2B, KHDRBS2, KICS2, KIF13A, KIF14, KIF16B, KIF25, KIF26B, KIF2C, KIF4B, KIRREL1, KLF11, KLF13, KLF4, KLF5, KLF6, KLF9, KLHL33, KLHL6, KLHL8, KRAS, KRTAP4-2, KRTAP5-9, KYNU, L3MBTL2, LAMB3, LAMB4, LAMP3, LAMTOR3, LAPTM5, LAT2, LAYN, LCP1, LCP2, LDHAL6A, LDHD, LDLRAD4, LECT2, LFNG, LGALS3, LGMN, LGSN, LILRB3, LIMD1, LIMS1, LIPH, LIPN, LITAF, LMBRD1, LMTK2, LMX1B, LONRF1, LPAR1, LPIN1, LPP, LRCH1, LRMDA, LRP8, LRRC17, LRRC32, LRRC4C, LRRC52, LRRC8C, LRRC8D, LRRFIP1, LRRN3, LRTM2, LSMEM1, LSP1, LTA4H, LY75-CD302, LY9, LYN, LYPLAL1, LYRM1, LYRM7, LYSMD2, LYSMD4, LYST, LYZ, LYZL2, MACC1, MACF1, MACROH2A1, MACROH2A2, MAF, MAFB, MAFF, MAGEB17, MAML3, MAN1A1, MAN2A1, MANBA, MANBAL, MAP2K6, MAP3K20, MAP3K4, MAP3K6, MAP3K8, MAP4K4, MAPK10, MAPK6, MAPK8, MAPKAP1, MAPKAPK3, MARCKS, MARCKSL1, MARCO, MARK2, MARK3, MARVELD2, MAST4, MATCAP2, MB21D2, MBP, MCFD2, MCM4, MCOLN2, MCTP1, MCTP2, MCUB, MDGA1, ME3, MED13, MED13L, MED18, MED28, MED29, MEF2A, MEF2C, MEF2D, MEMO1, MEPE, METTL21A, MEX3C, MGAT4A, MGLL, MGST2, MICAL2, MKI67, MLF2, MMP10, MMP12, MMP7, MMP9, MN1, MNMIP1, MNT, MOB1A, MOB3A, MOCOS, MOGAT1, MORN3, MOXD1, MPHOSPH6, MPZL1, MR1, MREG, MRPL15, MRPL35, MRPS9, MRTFA, MS4A7, MSC, MSGN1, MSH6, MSX2, MTCL1, MTCL2, MTHFD2L, MTMR10, MTMR2, MTSS1, MTUS2, MX1, MXD1, MYCBP2, MYH11, MYLK, MYLK4, MYO15B, MYO1E, MYO1G, MYO5A, MYOF, MYOZ2, MYRFL, N4BP1, NAA25, NABP1, NAGK, NAMPT, NAP1L1, NAT10, NAV1, NCF2, NCF4, NCK2, NCOR2, NDP, NDRG1, NDUFB9, NEB, NEGR1, NEK6, NEMF, NEMP2, NENF, NEURL3, NEUROD4, NFE2L2, NFE2L3, NFKBIA, NGF, NHSL1, NIBAN1, NIBAN2, NID1, NINJ1, NINJ2, NIPSNAP3B, NKX2-6, NLRC4, NLRP3, NME8, NMUR1, NOD2, NOL3, NOS1, NOTCH3, NPAT, NPRL2, NPTX2, NPVF, NR4A1, NRCAM, NRP1, NRP2, NSL1, NSMAF, NSMCE1, NSMCE2, NSUN7, NT5DC1, NTM, NTPCR, NUAK2, NUB1, NUDT5, NXF1, NYAP2, OAS1, OAT, ODF1, OGFRL1, OLFML2A, OLIG1, OPALIN, OPRM1, OPTC, OR2B11, OR52K1, OR52W1, OR6V1, OR8B8, ORAI2, ORM2, OSBPL3, OSBPL8, OSGIN2, OSTF1, OTOL1, OTUD1, OTULIN, OTULINL, OXER1, OXNAD1, OXSR1, P2RY1, P2RY14, P2RY6, PABPC1, PACSIN2, PADI2, PAG1, PALD1, PALLD, PALM2AKAP2, PAPOLG, PAPSS2, PAQR8, PARP11, PARP15, PARVG, PAX2, PCNX1, PCOLCE2, PCSK5, PDCD1, PDCD1LG2, PDCD6IP, PDE4B, PDE4DIP, PDE8A, PDE8B, PDGFC, PDGFRA, PDLIM5, PDLIM7, PDSS1, PFDN1, PFKFB3, PGBD4, PGD, PGM1, PHC3, PHF20, PHLDA3, PHLDB2, PHYKPL, PI4K2B, PICALM, PID1, PIK3CA, PIK3CG, PIK3R1, PIK3R5, PILRA, PIP4K2A, PIP4P1, PITPNA, PKD2, PKIA, PLA1A, PLA2G6, PLAC9, PLAT, PLAU, PLB1, PLCB2, PLCG2, PLCL1, PLCL2, PLEK, PLEK2, PLEKHA2, PLEKHA5, PLEKHA6, PLEKHG1, PLEKHG3, PLEKHM2, PLN, PLXDC2, PLXNA1, PLXNB2, PLXNC1, PLXND1, PMFBP1, PMP2, PNKD, PNMA8B, PNPLA1, PNRC1, PODXL, POMGNT2, POMK, POMP, PPARD, PPARGC1B, PPCDC, PPIF, PPIL6, PPM1B, PPM1L, PPM1M, PPP1CB, PPP1R15B, PPP1R17, PPP1R9B, PPP2R5C, PPP3R2, PPTC7, PRDM1, PREX1, PRF1, PRG2, PRKAG2, PRKAR1A, PRKCB, PRKCD, PRKCH, PRKD2, PRLR, PRMT3, PRMT7, PROX2, PRPF40A, PRR5L, PRRG4, PRSS23, PRSS8, PRTFDC1, PSAP, PSCA, PSD2, PSD3, PSMA6, PSTPIP1, PSTPIP2, PTCH2, PTEN, PTGER2, PTGER4, PTGES2, PTGR3, PTGS1, PTGS2, PTH2R, PTK2, PTPN5, PTPRF, PTPRG, PTPRJ, PTPRK, PTPRO, PTTG1IP, PYGB, QTMAN, R3HCC1L, RAB10, RAB11A, RAB11FIP1, RAB12, RAB20, RAB22A, RAB24, RAB30, RAB32, RAB35, RAB39A, RAB43, RAB7A, RAB8A, RAC1, RACGAP1, RAD51B, RAF1, RAI14, RALGDS, RAMP1, RAP1B, RAP1GAP2, RAP2A, RAP2B, RAPGEF1, RAPGEF2, RAPGEF4, RARRES1, RASA2, RASAL1, RASGEF1B, RASGRF1, RASGRP3, RASSF2, RASSF4, RASSF5, RASSF6, RBBP6, RBM4, RBM47, RBMS1, RBPJ, RCN1, RCSD1, REL, RELL1, RELT, REM2, RFC3, RFTN1, RFX8, RGL1, RGS1, RGS10, RGS12, RGS13, RGS18, RGS3, RGS9, RHBDF2, RHBDL3, RHOD, RHOF, RHOG, RHOQ, RIC1, RILPL2, RIMS1, RIN3, RIPK2, RIPOR2, RMC1, RMI2, RNASE13, RNASE4, RNF114, RNF122, RNF135, RNF144B, RNF145, RNF157, RNF19B, RNF223, RNF24, RNF44, RNLS, ROCK1, ROR2, RPEL1, RPS23, RPS29, RPS6KA1, RPS6KA2, RPS6KA3, RRAD, RRBP1, RREB1, RRM1, RTN4, RTN4IP1, RTTN, RUBCNL, RUFY3, RUFY4, RUNX1, RUNX2, RUNX3, S100A10, S100A11, S100B, S1PR3, SACS, SAMD4A, SAMSN1, SASH1, SASH3, SAXO6, SCARB1, SCARB2, SCHIP1, SCIN, SCML4, SCN5A, SCRG1, SCTR, SDC1, SDCBP, SDE2, SDSL, SEC11A, SEC61B, SEMA3A, SEMA4A, SEMA4C, SEMA4D, SEMA5B, SEMA6B, SEPTIN11, SEPTIN6, SEPTIN9, SERINC5, SERPINA2, SERPINE2, SERPINH1, SERTAD2, SESN1, SESN3, SESTD1, SFMBT2, SFT2D3, SGK1, SH2B2, SH2B3, SH2D4A, SH3BP2, SH3BP4, SH3BP5, SH3BP5L, SH3GLB1, SH3RF2, SH3TC1, SHB, SHC3, SHCBP1L, SHH, SHISA4, SHISAL1, SIAH1, SIGLEC10, SIL1, SIPA1L3, SIRPA, SKI, SLA, SLC15A3, SLC15A4, SLC16A10, SLC16A2, SLC16A7, SLC18A1, SLC1A3, SLC1A4, SLC1A7, SLC22A16, SLC22A8, SLC24A4, SLC25A10, SLC25A47, SLC28A3, SLC2A9, SLC30A1, SLC35E1, SLC35F2, SLC35F6, SLC37A2, SLC37A3, SLC38A6, SLC39A10, SLC39A8, SLC41A2, SLC43A2, SLC43A3, SLC44A1, SLC45A4, SLC48A1, SLC4A4, SLC4A7, SLC66A3, SLC6A12, SLC6A6, SLC6A7, SLC7A10, SLC7A14, SLC8A1, SLC9A1, SLC9A9, SLCO2B1, SLCO3A1, SLFN13, SLIT1, SLN, SLX4IP, SMAD2, SMAD7, SMARCA2, SMARCE1, SMC3, SMCO2, SMCO4, SMG9, SMIM14, SMIM20, SMIM3, SMNDC1, SMPD3, SND1, SNN, SNRNP48, SNX20, SNX30, SNX31, SOCS1, SOCS6, SORBS3, SORL1, SP4, SPATA1, SPATC1, SPATS2L, SPECC1, SPEN, SPINK2, SPINK4, SPINK6, SPINK9, SPINT1, SPMIP3, SPMIP7, SPN, SPRED1, SPRY1, SPTLC2, SPTLC3, SRC, SRD5A3, SRGN, SRPRB, SRSF5, SSBP3, SSH1, SSPN, SSR3, ST14, ST18, ST3GAL1, ST3GAL2, ST3GAL4, ST3GAL6, ST6GAL1, ST6GALNAC3, ST8SIA1, STAB1, STAB2, STARD13, STAT6, STC1, STEAP1, STEAP3, STIMATE-MUSTN1, STK10, STK17A, STK17B, STK32C, STK38L, STRA8, STRN, STX18, SUB1, SUCNR1, SUGCT, SULT1E1, SUMF1, SUSD6, SYCP3, SYF2, SYK, SYNE3, SYNJ2, SYT15, SYT16, SYT2, SYT6, TAB2, TAF1B, TAGAP, TANK, TARS1, TAS2R40, TATDN2, TBC1D1, TBC1D10A, TBC1D14, TBC1D22A, TBC1D30, TBC1D4, TBC1D9, TBC1D9B, TBL1X, TBL2, TBPL2, TBX6, TBXAS1, TCF4, TCIM, TCIRG1, TCN2, TDRP, TENT4A, TESPA1, TET2, TEX14, TEX44, TEX46, TFAM, TFB1M, TFEB, TFRC, TG, TGFA, TGFBI, TGFBR3, TGM5, TGOLN2, THEMIS2, THY1, TIAM1, TIFAB, TIGD2, TIMP1, TIMP3, TIMP4, TKT, TLE3, TLE4, TLNRD1, TLR1, TLR3, TLR4, TLR5, TLR9, TM4SF4, TM6SF1, TMBIM6, TMC1, TMCC3, TMEM100, TMEM127, TMEM130, TMEM131, TMEM131L, TMEM140, TMEM154, TMEM163, TMEM175, TMEM218, TMEM230, TMEM242, TMEM247, TMEM26, TMEM40, TMEM61, TMEM86A, TMPRSS13, TMSB10, TMSB4X, TNFAIP3, TNFAIP8, TNFRSF10B, TNFRSF13B, TNFRSF21, TNFRSF8, TNFRSF9, TNFSF10, TNFSF13B, TNFSF4, TNFSF8, TNIK, TNIP1, TNK2, TNS3, TOB1, TOGARAM2, TOP1, TOX, TP53I11, TPCN1, TPCN2, TPMT, TRA2B, TRABD2A, TRAF1, TRAF3, TRAF5, TRAPPC10, TRERF1, TRIB1, TRIB2, TRIM25, TRIM69, TRIT1, TRMO, TRMT61A, TRNP1, TRPS1, TRPV4, TRPV6, TSC22D2, TSGA10IP, TSPAN14, TSPAN15, TTC39A, TTK, TTYH3, TVP23A, TWF2, TXLNB, TXN, TXNIP, TXNRD1, UBE2D3, UBE2E1, UBE2J1, UBE2L3, UBE2R2, UBL3, UBR2, UCN3, UCP3, UGGT1, ULK2, UMODL1, UNC93B1, UPB1, URAD, USP10, USP25, USP3, USP4, USP44, USP6NL, UST, UXS1, VAC14, VAPA, VASH1, VASP, VCAN, VDR, VEGFC, VGLL4, VIPR1, VLDLR, VOPP1, VRK2, VSIG2, WDFY4, WDR1, WDR17, WDR59, WFS1, WHAMM, WIPF1, WIPI1, WIPI2, WNT10B, WNT2B, WWOX, XCR1, XIRP1, XPO6, XRN1, XRN2, YIPF4, YTHDF3, YWHAQ, ZBTB10, ZBTB17, ZBTB38, ZBTB46, ZBTB47, ZC3H12C, ZC3H14, ZC3H18, ZC3HC1, ZCCHC13, ZCCHC24, ZDHHC17, ZDHHC18, ZFAT, ZFHX3, ZFP36L1, ZFP36L2, ZFP62, ZFYVE16, ZMAT3, ZMIZ1, ZMIZ2, ZMYND8, ZNF296, ZNF365, ZNF366, ZNF385A, ZNF396, ZNF397, ZNF438, ZNF462, ZNF511, ZNF592, ZNF609, ZNF618, ZNF621, ZNF648, ZNF695, ZNF704, ZNF706, ZNF804A, ZNRF2, ZSCAN12, ZSCAN20, ZSWIM6
Column: 41467_2020_19702_MOESM8_ESM.xlsx-Sheet1-Unnamed_10
Caption: from each cell type were compared with the remaining samples, and a total of 1**4**  Supplementary Data 4

Genes (145): ABCC12, ACOT7, ADAM7, ADGRE5, ADSS1, AP5Z1, ARK2C, ASAH2, ATF6, BAG3, BAIAP2, BCAT1, C11orf91, CA2, CABYR, CCL25, CD72, CD79A, CD83, CDC37, CDKN1A, CLEC16A, CLK3, COL19A1, CRB2, CTAGE9, CYP11A1, DNAJA4, DNAJB1, DTX4, DTYMK, DUSP29, DUSP3, FAM241B, FBRSL1, GADD45B, GASK1A, GCNT2, GJD4, GPRIN2, GPSM3, GUCA2B, HDLBP, HIVEP2, HMGA1, HPGDS, HSF2, HSP90AA1, HSPA1A, HSPA1B, HSPA1L, HSPA6, HSPB1, ICAM1, IER5, IFT54, IL36R, IPO5, IRF8, IYD, KCNN1, KDM2A, KIAA1549L, KLF15, LPAR3, LPP, LRRC23, LRRFIP1, LST1, MAP2K3, MARCKSL1, MGAT5, MKNK2, MPEG1, MTMR12, MYO1C, N4BP1, NAPSA, NDRG1, NFKBID, OLFM2, OR9A4, PALD1, PDE4A, PDE4DIP, PDGFA, PDXK, PLEKHM3, PLPP1, PLXNC1, POLA2, POPDC3, PPP1R15A, PRDM1, PRPF8, PRSS8, PTEN, PTGS1, PTPN6, PXDNL, RAC2, RALGDS, RAPH1, RASA2, RASGRP4, RGS9, RIPOR2, RNF182, RRAD, SDC4, SERINC2, SERPINF1, SERPINH1, SIPA1L1, SLC17A9, SLC38A1, SPTY2D1, SRC, TACC1, TACR2, TACSTD2, TAMALIN, TFEB, TMEM192, TMEM240, TMEM266, TMEM44, TNF, TNFRSF14, TRIB1, TSLIG1, TSPO, TUBB4A, UBC, VARS1, VCAM1, VPS37B, VRK1, VWA7, WDR45B, XRN1, ZNF20, ZNF267, ZNF532, ZNF630
Column: 41467_2020_19702_MOESM8_ESM.xlsx-Sheet1-Unnamed_16
Caption: from each cell type were compared with the remaining samples, and a total of 1**4**  Supplementary Data 4

Genes (719): AAK1, ABCC1, ABCC2, ABCG2, ABHD2, ABLIM1, ABLIM2, ABR, ACAA2, ACER3, ACSS2, ACTN4, ACVRL1, ADAM28, ADAMTS7, ADCY4, ADD2, ADGRA2, ADGRF5, ADGRG1, ADGRL1, ADGRL4, ADORA3, AFAP1L2, AGAP1, AIF1L, AK2, AKAIN1, AKAP12, AKTIP, ALDH1A2, ALPL, AMBP, AMZ1, ANGPTL2, ANKRD10, ANKRD35, ANO10, ANO2, ANO6, ARAP3, ARHGAP12, ARHGAP18, ARHGAP25, ARHGAP27, ARHGAP35, ARHGEF28, ARID1A, ARID3A, ARK2C, ARL4A, ARMC3, ASAP1, ASB1, ASRGL1, ASS1, ATP5PF, ATP6V1H, B3GNT2, BACE2, BAGE, BANF2, BATF, BCAR1, BCAR3, BCKDHB, BCL10, BCL2L14, BCL6B, BDKRB1, BDKRB2, BEND5, BEST3, BMPR2, BNC2, BRD1, BTBD17, C11orf58, C13orf42, C14orf132, C16orf86, C1QTNF1, C1QTNF5, C1QTNF6, C1orf21, C20orf96, C2CD2, C2CD4B, C3orf70, CA8, CABLES1, CACNG6, CALM1, CAMK2N1, CAPN2, CAVIN1, CBX7, CCDC149, CCDC68, CCDC81, CCDC97, CCL1, CCL2, CCNY, CCR7, CD180, CD276, CD37, CD79B, CD93, CDADC1, CDC25A, CDC42BPA, CDC42EP4, CDC42EP5, CDH5, CDK1, CDRT4, CEP68, CFAP161, CFAP54, CH25H, CHGB, CHN1, CIDEA, CLDN11, CLDN5, CLEC14A, CLIC4, CLK3, CLXN, CNRIP1, COBL, COL16A1, COL25A1, COL4A1, COL4A2, COMMD1, COPRS, COQ8A, CORO1B, CPNE5, CPT1A, CRCT1, CSF1, CSF2, CSF3, CSNK1A1L, CST3, CT47B1, CTAGE1, CTDSPL, CTNNB1, CUBN, CXCL8, CYP46A1, CYP4F12, CYTH1, CYTL1, DACH1, DAPK1, DDAH1, DENND2B, DGKD, DISP3, DKKL1, DLC1, DLGAP1, DLGAP2, DLL4, DMAC2L, DNAH14, DOCK4, DPH6, DPP9, DPYSL2, DRD3, DUSP23, DYRK1A, DYSF, EBNA1BP2, ECE1, ECSCR, EEPD1, EFNB1, EGFL7, EGFLAM, EGLN3, EHD2, EHD3, ELF4, ELK3, ELMO1, ELN, ELP3, EMP2, ENDOU, ENG, ENTPD1, EPHA7, EPHB1, EPHB4, EPS15L1, EPS8L3, ERBIN, ERG, ESM1, ETS1, ETV4, EVA1B, F2RL3, FAF2, FAM107B, FAM133B, FAM163A, FAM171A1, FAM178B, FAM220A, FAM241B, FAM50B, FAM76B, FAM78A, FAM9C, FAT4, FBXO11, FBXO36, FCGR2A, FCHO2, FCHSD2, FCN2, FEZ2, FFAR1, FGF12, FGF13, FGF18, FGGY, FGR, FHDC1, FLT1, FMNL3, FN3K, FOXC1, FOXF1, FOXK1, FOXP1, FRMD3, FRMD4B, FXYD2, FZD5, FZD6, GABRP, GABRR2, GALE, GALNT15, GALNT17, GAS2L1, GATA2, GATD3, GDF15, GIMAP4, GIMAP5, GIT1, GJA10, GJC3, GLDC, GLIS3, GMPR, GNA14, GNAL, GNB1, GPR160, GPR68, GPRC5B, GPRC5C, GRAMD1A, GRAMD1B, GRAMD4, GRB10, GRINA, GRK5, GUCA2A, GXYLT1, HAAO, HAS3, HDAC7, HDAC9, HDGFL1, HIC1, HID1, HIP1, HIPK2, HLA-E, HLCS, HOXD9, HPN, HS3ST1, HS3ST2, HS6ST1, HSPA12B, HTR3A, HTT, IGSF9B, IKBKE, IL1B, IL20RB, IL33, IL34, ING3, INSIG1, INSR, ISG20, ISLR2, ITGA11, ITGA2, ITGA6, ITGB1, ITGB4, ITPRID2, IYD, JAK1, JAM3, JCAD, JMJD1C, KAZN, KCNJ1, KCNJ15, KCNK9, KCNN2, KCNN3, KDR, KIAA0040, KIAA0232, KIF26A, KIF3C, KL, KLC1, KLF10, KLF2, KLF9, KLHL2, KLHL26, KLHL6, KRTAP19-8, LAMB1, LARGE1, LCLAT1, LDLRAD4, LGMN, LHFPL7, LHX6, LIMD1, LIMD2, LIPE, LMBR1, LOXL4, LPIN2, LRCH1, LRFN2, LRP12, LRP1B, LRP5, LRRC14B, LRRC30, LRRC32, LRRC71, LRRC74A, LRRK1, LRTM3, LSM6, LTA4H, LTB4R, LUZP1, LXN, LYL1, MACF1, MAD1L1, MAGOHB, MAP1LC3A, MAP3K3, MAST4, MECOM, MEDAG, MEOX1, MEOX2, METRNL, MEX3A, MFHAS1, MFSD6L, MGMT, MGP, MICAL2, MLLT1, MMAA, MMP14, MMP24, MMUT, MPG, MPRIP, MPZL3, MRPL15, MRPL36, MS4A6A, MSRB3, MSX1, MTM1, MTSS2, MXD3, MXI1, MYCN, MYL10, MYLK, MYO5C, MYRIP, NAMPT, NAV1, NCALD, NCF4, NECTIN1, NEDD4, NEDD9, NES, NFATC2, NFIX, NFKBIA, NFKBIZ, NFX1, NHERF2, NID1, NID2, NINJ1, NLRP12, NOL4L, NOP53, NOS3, NOSIP, NOSTRIN, NOX4, NPAS3, NPRL3, NR3C2, NR5A2, NRCAM, NRG1, NRN1, NRP2, NTHL1, NTMT1, NUAK1, NUDT3, NUDT7, OPCML, OR13G1, OR4D9, OR4E1, OSBPL5, P2RX7, PACSIN2, PALM2AKAP2, PAPLN, PARD3B, PCDH12, PCDH17, PCDHAC2, PCNX1, PCSK6, PDCL, PDE2A, PDE4B, PDE4D, PDE8A, PDGFRA, PDIK1L, PDLIM3, PDZRN4, PEG3, PEMT, PFDN1, PGAP4, PGM2, PHACTR1, PHLDA3, PHYKPL, PIGV, PIK3C2B, PIP5K1C, PITRM1, PKN1, PKN3, PKP1, PLA2G4C, PLAC9, PLCB4, PLCG2, PLEKHA7, PLEKHG1, PLSCR4, PLXDC2, PLXNA2, PLXNC1, POC1B-GALNT4, PODNL1, PPFIBP1, PPM1H, PPP1R35, PPP1R3B, PPP2R2A, PPP4R1, PPP6R3, PRCD, PREP, PRKAG2, PRKCE, PRKCH, PRKD1, PRKD2, PRTG, PSEN2, PSMC1, PTAFR, PTCH1, PTGDS, PTH1R, PTHLH, PTK2, PTP4A3, PTPRB, PTPRK, PTPRM, PTPRR, PXDN, RAB11FIP4, RAB37, RAI14, RALGDS, RAPGEF3, RARA, RASGEF1A, RASSF9, RBFOX2, RBM33, RBMS2, RCSD1, RD3, RFFL, RFTN1, RGS3, RHOC, RHOF, RHOU, RIN2, RNF157, RNF220, RNLS, ROBO4, RORC, RP1L1, RPL26L1, RPS6KA2, RSU1, RTL10, RUNX1T1, RXFP4, RYBP, RYR3, SASH1, SAT1, SDC3, SDR39U1, SEC22B, SEC31B, SEMA6A, SEMA6B, SERP2, SERPINE1, SERPINH1, SGMS2, SGTA, SH2B3, SH2D4B, SH3BGRL2, SH3RF3, SH3TC1, SHC1, SHISA2, SIRT5, SKI, SLC11A2, SLC16A11, SLC16A3, SLC38A10, SLC46A3, SLC8A1, SLX9, SMAD2, SMAD3, SMAD6, SMAD7, SMAD9, SMIM24, SNCG, SNED1, SNN, SNRK, SORBS2, SOX13, SOX7, SOX8, SPATA13, SPNS3, SPRY1, SPTBN1, SSUH2, ST6GAL1, ST6GALNAC3, ST8SIA5, STAB1, STAT1, STEAP1B, STOX2, SULT2A1, SUN1, SVIL, SYN2, SYT15, TACC2, TACR1, TAL1, TCEA2, TCIM, TCIRG1, TDRD10, TDRP, TEX44, TGFBR2, THSD7A, TIMP2, TIMP3, TIPIN, TLR4, TLR5, TLR9, TMC7, TMCC2, TMEM120B, TMEM17, TMEM204, TMEM259, TMSB10, TNIP2, TNRC6C, TP53I11, TPBGL, TPD52L1, TPD52L2, TPK1, TRABD2B, TRAM2, TRHR, TRIB1, TRIM8, TRPM8, TSEN15, TSHZ1, TSLP, TSPAN14, TSPAN15, TSPAN18, TSPAN4, TSPAN9, TSPYL5, TTC28, TTN, UBAC1, UBAP1, UBE3B, UNC13A, UNK, USP35, UTP25, VAMP3, VCAN, VGLL4, VSIR, VWA1, WFS1, WNT7A, XRCC3, YES1, YIPF5, YPEL5, ZBTB2, ZBTB7A, ZBTB7C, ZC3H12C, ZMIZ1, ZMYND8, ZNF22, ZNF233, ZNF30, ZNF414, ZNF438, ZNF462, ZNF48, ZNF491, ZNF512B, ZNF532, ZNF536, ZNF562, ZNF568, ZNF606, ZNF620, ZNF787, ZNF835, ZNF844, ZNF92, ZNRF1, ZSCAN10, ZXDC, ZZEF1
Column: 41467_2020_19702_MOESM8_ESM.xlsx-Sheet1-Unnamed_22
Caption: from each cell type were compared with the remaining samples, and a total of 1**4**  Supplementary Data 4

Genes (1024): AADAT, ABCA1, ABCA4, ABCB4, ABHD2, ABL1, ABLIM1, ABTB1, ACKR3, ACSS3, ACTA2, ACTBL2, ACTL7B, ACTN1, ADAM23, ADAMTS1, ADAMTS12, ADAMTS2, ADAMTS3, ADAMTS5, ADAMTSL1, ADCY10, ADCY2, ADGRA2, ADGRA3, ADGRB3, ADGRL2, ADGRL4, AFF1, AGO2, AGPAT4, AGR3, AGTPBP1, AKNAD1, ALDH1L1, ALDH8A1, ALX1, AMOTL1, AMOTL2, AMPH, ANGPT2, ANK2, ANKRD28, ANKRD33B, ANKRD55, ANKS1B, ANXA1, ANXA5, AOPEP, AP1G1, AP1S3, APBB2, APCDD1, AQP1, AR, ARHGAP12, ARHGAP24, ARHGAP29, ARHGAP42, ARHGEF10, ARHGEF11, ARHGEF16, ARHGEF17, ARHGEF6, ARSJ, ASB7, ASIC4, ASXL3, ATF7IP, ATOH1, ATOH8, ATOX1, ATP8A2, ATP8B1, ATP8B2, ATXN7L1, AVPR1A, B4GALNT4, BAALC, BACH2, BAG3, BANF2, BARX2, BATF3, BCAR1, BCKDHB, BCL11B, BCL2L2, BCL7A, BEST1, BHLHE22, BHLHE41, BIN1, BMF, BMP2, BMP4, BMPER, BMPR1B, BOC, BPGM, BSDC1, BTBD3, BTD, C11orf58, C11orf68, C11orf91, C11orf96, C1R, C1orf105, C1orf21, C2CD4A, C4orf51, C8orf34, C8orf48, CABP1, CACNA2D1, CACNB2, CACNB4, CACNG2, CADM2, CADPS, CADPS2, CALD1, CAMK2D, CAND1, CAPN2, CAPN5, CASP12, CASQ1, CASQ2, CAV3, CBLB, CC2D2A, CCDC149, CCDC71L, CCDC80, CCDC83, CCDC89, CCDC9B, CCN1, CCN2, CCN3, CCN6, CCSER2, CD180, CD1D, CD226, CD302, CD82, CD9, CDADC1, CDC14B, CDC7, CDH11, CDH2, CDK17, CDK6, CEBPD, CEMIP, CENPX, CFAP221, CFAP300, CHD1L, CHD4, CHD9, CHST3, CHSY3, CIBAR2, CKAP4, CLCA1, CLEC1A, CLSTN2, CLU, CNDP1, CNIH3, CNKSR3, CNOT12, CNTN1, COL12A1, COL14A1, COL15A1, COL16A1, COL1A2, COL25A1, COL27A1, COL7A1, COPS8, CP, CPEB1, CPNE2, CPNE4, CRB2, CREB1, CREB3L1, CREB3L2, CREB5, CRISPLD2, CRTAC1, CSPG4, CST3, CTAGE1, CTBP2, CTSL, CTTN, CUBN, CWC15, CWC27, CXCL1, CXCL2, CXCL8, CXXC4, CXXC5, CYB5R2, CYCS, CYP26B1, CYP27C1, CYP7B1, CYTH3, CYTL1, DAB2, DAB2IP, DACT1, DBX1, DCLK1, DCLK2, DDAH1, DENND2A, DENND2B, DEPDC4, DGKI, DKK2, DLC1, DLD, DLG1, DLG2, DMRT2, DNAH7, DNAH9, DNAI1, DNAJB2, DNAJC5B, DNAJC6, DNHD1, DNMBP, DOCK2, DOK6, DPP4, DPYS, DPYSL3, DRAM1, DRD3, DTNA, DUSP15, DUSP7, DUSP8, DUT, DYNC2I2, DYRK3, DZIP1, DZIP1L, EDIL3, EDNRB, EFCC1, EFEMP1, EFNA5, EFNB2, EFS, EGFR, EGLN1, EGLN3, EGR2, EGR3, EIF2AK4, ELMO1, EML1, EMP1, EMP2, EMX2, ENPP2, EOMES, EPHA3, EPHA5, EPHB3, EPHX1, EPS8, EQTN, ERBB4, ERC2, ERGIC1, ERRFI1, ESR1, ESRRG, ETS1, ETV1, EVA1A, EVA1B, EXT1, FABP6, FAM149A, FAM178B, FAM180A, FAM181B, FAM219A, FAM241A, FAM3C, FBLN5, FBN1, FBXL2, FBXL7, FCRLA, FEZ1, FGF1, FGF20, FGFBP3, FGFR2, FHL2, FHOD3, FIGN, FLRT2, FN1, FNDC3A, FNIP2, FOLH1, FOS, FOXC1, FOXP1, FOXQ1, FRMD3, FRZB, FST, FSTL1, FTH1, FZD1, GABBR1, GABRE, GALNT12, GALNT15, GALNT2, GALNT5, GAP43, GAS7, GBP5, GET4, GFRA2, GHR, GIMD1, GJA10, GJD2, GLDN, GLI2, GLI3, GLIS1, GLIS3, GLT8D2, GMDS, GNA11, GNAI1, GNAT3, GNG11, GNG12, GPC4, GPC6, GPD2, GPNMB, GPR84, GPRC5A, GPX3, GRAMD2B, GRB10, GREM1, GRID2, GRIK2, GRIK4, GRK5, GSG1, GTF2A1, GUCY1A1, GUCY1B1, GULP1, GXYLT2, GYG1, H1-8, HBE1, HCN1, HDAC7, HDGF, HECW2, HES1, HFM1, HGF, HHAT, HJV, HMBOX1, HNRNPD, HOXD11, HOXD8, HPF1, HRH1, HS3ST3A1, HS6ST1, HSPA12A, HSPB3, HSPB8, HTRA1, IBTK, ICE1, ID4, IDS, IFIT1B, IFIT3, IFT70A, IGFBP7, IL15, IL17D, IL1R2, IL33R, IL4R, ILK, IMP3, INHBA, INHBB, INPP5A, INSIG1, IQGAP2, IRAK2, IRF1, IRS4, IRX3, IRX5, IRX6, ITGA4, ITGB5, ITIH5, ITPRIPL2, JAK3, JMJD1C, KANK1, KCNA2, KCNA5, KCNG4, KCNJ18, KCNJ8, KCNK1, KCTD1, KCTD12, KIAA1614, KICS2, KIF13A, KIRREL1, KIT, KITLG, KLF15, KLF4, KLF9, KLHL38, KLHL40, KRT86, KSR1, KYNU, LAMA2, LAMA3, LAMB1, LAMB4, LAMC1, LAPTM4A, LARP6, LDB2, LEMD2, LGALS9, LGI2, LHFPL2, LHX2, LIMCH1, LIMD1, LIPG, LMOD1, LMX1A, LNPK, LNX1, LOC728392, LOXL2, LOXL4, LPIN3, LPL, LPP, LRATD1, LRFN5, LRIG1, LRIG3, LRMDA, LRP1B, LRP3, LRP4, LRRC49, LRRC4C, LRRN1, LSM10, LTBP2, LTBR, LURAP1L, LYPD6, MACROD2, MAEA, MAFB, MAGI1, MAMDC2, MAN1A1, MAP1B, MAP1LC3B2, MAP2, MAP2K3, MAP2K6, MAP3K20, MAP3K4, MAP4, MAP7, MAPKAPK2, MAPRE2, MARK1, MB, MBNL1, MBNL2, MBP, MCFD2, MCHR2, MDGA2, MEAK7, MEDAG, MEF2C, MEIS2, MET, MGARP, MGST2, MICAL2, MINDY4, MIPOL1, MME, MMP14, MMP16, MMP2, MMP7, MNT, MOCS1, MPDZ, MPZL1, MRPS23, MSX1, MSX2, MT1M, MT2A, MTSS1, MTSS2, MTURN, MYH15, MYO10, MYO18B, MYOF, MYOZ3, MYPN, NAALAD2, NAALADL2, NAMPT, NANS, NAT10, NCALD, NCAM2, NCKAP5, NCOR2, NDFIP1, NDRG1, NDUFB4, NEGR1, NEK2, NFATC2, NFATC4, NFIA, NFIB, NFIC, NFIL3, NFKBIA, NGF, NHLRC3, NHSL1, NKAIN1, NKAIN3, NKX6-1, NLGN1, NMUR1, NOTCH3, NOVA1, NPAS3, NR1D2, NR2F2, NR4A2, NRCAM, NREP, NRP2, NRXN3, NSFL1C, NSMCE1, NT5E, NTMT1, NTN1, OLFML3, OPHN1, OR10G3, OR6S1, ORAI3, OSBPL1A, OSBPL5, OSR1, OTOS, P4HA2, PALLD, PAMR1, PARD3B, PARVA, PAX9, PCBP4, PCDH18, PCDH19, PCDH7, PCDH9, PCDHGC5, PCGF5, PDE10A, PDE3A, PDE4B, PDE4D, PDE8B, PDGFRB, PDK4, PDLIM3, PDLIM4, PDZRN3, PGR, PGRMC2, PGS1, PHACTR2, PHLDA1, PHLDA3, PID1, PIK3R1, PIP4K2A, PITX2, PJA2, PLAC9, PLAT, PLCD4, PLCE1, PLD1, PLEKHF1, PLIN2, PLOD2, PLPP3, PLPP4, PLPPR4, PLS3, PLSCR4, PLXNA1, PLXNA2, PLXND1, PMP22, PNMA1, POMT2, POPDC1, POU3F2, POU3F3, PPARGC1A, PPFIBP2, PPIC, PPIF, PPP1R3C, PPP2R1B, PRDM1, PREP, PREX2, PRICKLE1, PRICKLE2, PRIMA1, PRKD1, PRKG1, PROCR, PROS1, PROX1, PRR16, PRRG1, PRRX2, PRSS23, PRSS48, PRTFDC1, PRUNE2, PRXL2A, PSAP, PSD3, PSD4, PSEN2, PSKH2, PSMA6, PTCH1, PTGES, PTGFR, PTH1R, PTK2, PTMA, PTN, PTPN14, PTPN21, PTPRE, PTPRZ1, PUM2, PWWP2A, PXDN, RAB13, RAB31, RAB32, RAB33A, RAB34, RAB3IL1, RAB6B, RAD51AP2, RAET1E, RAI14, RARRES1, RASGEF1B, RASSF2, RASSF8, RBFOX3, RCAN1, RCN1, RDH5, RELN, RET, RGMA, RGMB, RGS13, RGS20, RGS3, RGS7, RHOB, RHOBTB3, RIC1, RIMS2, RIN2, RIPPLY2, RNASEH1, RND3, RNF180, RNF182, ROBO1, ROBO3, ROR1, ROR2, RPE, RPGRIP1L, RPL22L1, RPL26L1, RPUSD4, RTKN, RTP4, RUNX1, RUSC2, RXRG, S100A13, S100A2, SALL1, SAMD5, SASH1, SCAND1, SCARA3, SCARB1, SCCPDH, SCG2, SCOC, SCRG1, SDC1, SDC2, SELENOP, SEMA3C, SEMA3D, SEMA4C, SEMA6A, SEPTIN10, SERPINE1, SERPING1, SERTAD4, SETD5, SETD7, SFRP4, SFSWAP, SGCE, SGIP1, SGMS2, SH2D4A, SH3BP4, SH3PXD2B, SHOX2, SIM1, SIPA1L3, SIRPA, SIX1, SIX2, SLC14A2, SLC16A9, SLC19A3, SLC1A7, SLC22A17, SLC23A2, SLC23A3, SLC24A2, SLC24A3, SLC28A3, SLC29A1, SLC2A14, SLC37A1, SLC43A3, SLC44A3, SLC47A2, SLC4A3, SLC4A4, SLC4A8, SLC6A1, SLC6A15, SLC6A6, SLC6A7, SLC7A8, SLIT2, SMAD9, SMARCD3, SMG5, SMIM10, SMNDC1, SMPDL3A, SMS, SNAI2, SNCAIP, SNN, SNUPN, SNX16, SNX21, SOCS3, SOD2, SOD3, SORBS1, SORBS2, SORL1, SOWAHB, SOX12, SOX13, SP3, SP9, SPACA6, SPARC, SPATA12, SPATS2L, SPEG, SPMIP3, SPPL2A, SPRY1, SPRY2, SPSB1, SPSB4, SPTBN1, SQOR, SRFBP1, SRP9, SRPX, SSBP2, SSR3, ST3GAL1, STARD13, STARD5, STARD8, STEAP2, STK24, STK32A, STON1, STON2, STOX2, STUM, STXBP6, SULF2, SUSD1, SUSD5, SVEP1, SYNE3, SYNJ2, SYNM, SYNPO, SYNPO2, SYNPR, SYT9, TACC1, TACC2, TANC1, TAX1BP1, TBC1D2B, TBC1D8B, TBL1XR1, TBX15, TBX18, TBX3, TCAF1, TCEAL9, TCF7L1, TCIM, TEAD1, TEAD4, TENM3, TENM4, TENT4A, TEX13C, TFAM, TFAP2A, TFCP2L1, TGFBI, TGIF1, THBS2, THNSL2, THSD7A, TIPE3, TJP1, TLCD5, TLL1, TLR10, TM4SF18, TM4SF20, TMEM121, TMEM161B, TMEM200C, TMEM231, TMEM237, TMEM242, TMEM254, TMEM37, TMEM47, TMEM64, TMTC1, TNFAIP3, TNFSF4, TNS4, TP63, TPPP3, TRAF3IP2, TRAF6, TRAK1, TRAM1L1, TRAM2, TRHDE, TRIB1, TRIL, TRIM2, TRIM43, TRIM47, TRIO, TSEN2, TSKU, TSPAN12, TSPAN9, TTC23, TTC7B, TTC8, TUSC1, TUSC3, TVP23A, TWIST1, TXNL1, TXNRD1, UBE2D3, UBE2E1, UGGT2, UNC5C, VAMP3, VANGL1, VAV3, VAX2, VCAN, VCL, VEGFC, VGLL3, VRK2, VSNL1, VWF, WASF3, WBP1L, WDFY1, WDFY2, WDR75, WFDC3, WLS, WNK3, WNT6, WSB2, WWOX, WWTR1, XIRP2, XPNPEP1, YAP1, YES1, YWHAQ, ZBTB10, ZBTB16, ZBTB20, ZC3H12D, ZCCHC24, ZCCHC3, ZEB1, ZFHX3, ZFHX4, ZFR, ZNF135, ZNF214, ZNF365, ZNF366, ZNF423, ZNF462, ZNF502, ZNF521, ZNF536, ZNF608, ZNF660, ZNF697, ZNF704, ZSWIM6
Column: 41467_2020_19702_MOESM8_ESM.xlsx-Sheet1-Unnamed_28
Caption: from each cell type were compared with the remaining samples, and a total of 1**4**  Supplementary Data 4

Paper: PMC7672105 (part 1 of 4)
